Source: Rummagene, which extracts columns of genes from supplementary tables. Genes are given as human symbols even where the study used another organism, and not in the table's order.

Genes (31): IL1A, IL10, IFNG, CCL7, IL1B, CCL2, IL6, TGFA, IL15, IL9, CSF3, IL5, IL4, CCL5, IFNA2, TNF, FGF2, CCL4, CD40LG, IL2, CCL3, CSF2, IL13, IL7, EGF, IL3, FLT3LG, VEGFA, IL17A, LTA, CXCL8
Column: pone.0191586.s002.xlsx-TS2-_cytokine_corrMFI_-_4_group-Unnamed_3; pone.0191586.s003.xlsx-TS3_-_cytokines_corMFI_-_2_grou-Unnamed_3; pone.0191586.s001.xlsx-TS1_-_cytokine_pg_per_ml-Unnamed_2
Caption: **S2 Table**  Corrected cytokine levels* in the 4 study groups: Mean±SD and ANOVA results.(XLSX)  Click here for additional data file

Paper: PMC5800541
